Paper: PMC4947423
Gene lists read by software from the paper's tables and supplementary files (Rummagene). Names were converted to human gene symbols, whatever the organism studied; row order is not kept.

Column: v1.xml-Table_1-TGCT_Genes
Genes (13): POLG TERT ESR2 LHCGR ATF7IP BCL10 STK10 KITLG ESR1 FGFR3 STK11 KIT DMRT1

Column: v1.xml-Table_1-Query_Genes; v1.xml-Table_3-Query_Genes
Genes (13): LDHB FN1 RPLP0 RPL8 RPS19 RPS17 RPL19 RPS18 EEF1A1 GAPDH EEF2 ENO1 HSP90AB1

Column: v1.xml-Table_2-Query_Genes
Genes (5): EEF1A1 HSP90AB1 RPS19 GAPDH FN1
